Source: Rummagene, which extracts columns of genes from supplementary tables. Genes are given as human symbols even where the study used another organism, and not in the table's order.

Genes (5): BRAF, KRAS, CD4, TP53, GNAS
Column: main.nxml--Unnamed_0

Paper: PMC6088509
